Paper: PMC7596448
Source: Rummagene, which extracts columns of genes from supplementary tables. Genes are given as human symbols even where the study used another organism, and not in the table's order.

Column: WJSC-12-1171.nxml--Primer
Caption: RNA was extracted using the RNeasy® Plus Mini Kit (cat. 74**1**)  qPCR primersGAPDH_1GAPDH_2Ki67NestinRAXVSX2GFAPRLBP1CD44CD117BRN3A
Genes (7): RAX CD44 GFAP VSX2 KIT RLBP1 POU4F1
